Paper: PMC4446097
Source: Rummagene, which extracts columns of genes from supplementary tables. Genes are given as human symbols even where the study used another organism, and not in the table's order.

Column: pone.0127376.s002.xlsx-S1_Table-S1_Table
Caption: **S1 Table**  Genes associated with the ‘RNA splicing' network signal and within the GO term ‘RNA Processing.’Genes listed are within the GO category ‘RNA Processing’ and are significantly associated (p<0.05) with the ‘RNA splicing' network signal in either C9ORF72+ lymphoblastoid cell lines or motor neurons. A fold change of >1 equates to up-regulation and a fold change of <1 equates to down-regulation.(XLSX)  Click here for additional data file
Genes (254): A1CF, ABCB5, ADAD2, ADAR, ADARB1, ADAT2, ADAT3, AKAP17A, APP, ARL6IP4, ATXN1, BICD1, C1D, CCAR1, CDK5RAP1, CDKN2A, CELF1, CELF2, CELF3, CELF6, CLP1, CNOT6L, CPSF3, CPSF4, CPSF7, CRNKL1, CSDC2, CSTF1, CSTF2, DDX1, DDX17, DDX20, DDX46, DDX56, DEDD2, DHX16, DHX35, DHX9, DIS3, DKC1, DUS3L, ELAC2, ELAVL4, EXOSC1, EXOSC10, EXOSC3, EXOSC7, EXOSC8, FARS2, FTSJ1, FUS, GEMIN6, GTF2F2, HNRNPA1, HNRNPA2B1, HNRNPA3, HNRNPC, HNRNPF, HNRNPH2, HNRNPH3, HNRNPK, HNRNPL, HNRNPLL, HNRNPM, HNRNPR, HNRNPU, HNRNPUL1, HSD17B10, HSD3B7, IMP4, INTS11, INTS12, INTS2, INTS4, INTS6, IVNS1ABP, JMJD6, KRR1, LARP6, LARP7, LSM7, LUC7L3, MAGOH, MBNL1, MLH1, MOV10, MPHOSPH10, MRM2, MTO1, MTPAP, NCBP1, NCBP2, NOLC1, NONO, NOP14, NOP56, NOP58, NOVA1, NPM3, NSUN2, PA2G4, PABPC1, PABPC4, PABPN1, PAPOLA, PCBP2, PDCD11, PDCD7, PES1, PIWIL2, POLR2B, POLR2D, POLR2H, PPAN, PPARGC1A, PPIE, PPIG, PPIL1, PPP1R8, PPP2R1A, PPP4R2, PRKRA, PRMT5, PRP4K, PRPF18, PRPF3, PRPF31, PRPF38B, PRPF4, PRPF40A, PTBP1, PTBP2, PTBP3, PUS10, PUS7, QTRT2, RALY, RBFOX1, RBFOX2, RBM14, RBM15B, RBM17, RBM22, RBM25, RBM28, RBM3, RBM39, RBM4, RBM5, RBM6, RBM8A, RBMS1, RBMS2, RNPS1, RP9, RPL11, RPL14, RPL35A, RPL36A, RPL5, RPL7, RPP14, RPP30, RPS16, RPS17, RPS19, RPS24, RPS6, RPS7, RRAGC, RRP1, RRP1B, RSRC1, RTCA, SBDS, SCAF4, SCAF8, SCNM1, SETX, SF1, SF3A1, SF3A3, SF3B1, SF3B2, SF3B4, SFPQ, SLBP, SMAD1, SMC1A, SMNDC1, SNRNP200, SNRNP35, SNRNP48, SNRPB, SNRPE, SNRPN, SNU13, SPOP, SRPK2, SRRM1, SRRT, SRSF1, SRSF10, SRSF11, SRSF12, SRSF3, SRSF4, SRSF5, SRSF6, SRSF7, SSB, SYF2, SYNCRIP, TARBP2, TARDBP, TFIP11, TGS1, THOC1, THOC2, TRA2A, TRA2B, TRMT2B, TRMT6, TRMT61B, TRMU, TRPT1, TRUB2, TSEN15, TSEN54, TTF2, TUT4, TUT7, TYW1, TYW3, U2AF1, U2SURP, UPF3B, URM1, USP39, UTP11, UTP14A, UTP6, VIRMA, WDR12, WDR4, WDR77, XRN2, YBX1, YTHDC1, ZFC3H1, ZMAT5, ZNF638, ZRANB2, ZRSR2
